Source: Rummagene, which extracts columns of genes from supplementary tables. Genes are given as human symbols even where the study used another organism, and not in the table's order.

Genes (105): ADAR, AKT1, ALYREF, AMELX, ASF1A, BCAP29, BCL2, BMP1, BMP2, BMP3, BMP4, BMP5, BMP6, BMP7, BMP8A, BMP8B, CASR, CCL3, CCN1, CCN2, CCN4, CDH11, CHRD, DDR2, DDX21, DHH, DHX36, DHX9, DLX5, DMP1, ECM1, EGFR, EPHA2, EXT1, EXT2, FAS, FGF9, FHL2, FSTL3, FZD9, GDF2, GLI1, GLI2, GPM6B, GPNMB, GTPBP4, HIRA, HNRNPC, HNRNPU, ID4, IFT80, IGF2, IGFBP3, IGFBP5, IHH, JUNB, JUND, LEF1, LGR4, LRP5, MEN1, MGP, MRC2, MSX2, MYF5, MYOC, MYOG, NPR2, OSR2, OSTF1, PAM16, PENK, PHB1, PTH1R, RRAS2, RSPO2, RUNX1, RUNX2, RUNX3, SATB2, SFRP1, SHH, SHOX2, SMAD3, SMO, SNAI1, SNAI2, SND1, SOAT1, SOST, SOX2, SOX8, SP7, STC1, SUCO, SUN1, TAPT1, TPM4, TRAF6, TWSG1, UFL1, WNT11, WNT3A, WWOX, WWTR1
Column: 41413_2022_193_MOESM1_ESM.xlsx-171_proteins-Table_S1_171_proteins_involved_in_bone_mineralization
Caption: “osteoblast differentiation” (Fig. 1c). A total of 171 protein candidates were thus collected. (Table **S1**)  Table S1

Genes (165): ACHE, ACP5, ADAR, AKT1, ALOX15, ALPL, ALYREF, AMELX, ASF1A, ATP5F1B, ATP6V0A4, ATP6V1B1, BCAP29, BCL2, BGLAP, BMP1, BMP2, BMP3, BMP4, BMP5, BMP6, BMP7, BMP8A, BMP8B, CASR, CAT, CBFB, CCDC47, CCN1, CCN2, CCN4, CDH11, CHRD, CHRDL1, CHRDL2, CLEC11A, CLEC3A, CLEC3B, CLEC5A, CLTC, COL1A1, CYP24A1, DDR2, DDX21, DHH, DHX36, DHX9, DLX5, DMP1, DNAJC13, ECM1, EGFR, EIF2AK3, EPHA2, EXT1, EXT2, FASN, FGF9, FHL2, FIGNL1, FSTL3, FZD9, GDF2, GLI1, GLI2, GPLD1, GPM6B, GPNMB, GTPBP4, H3-3A, HIRA, HNRNPC, HNRNPU, HSD17B4, HSPE1, IARS1, IBSP, ID4, IFITM1, IFT80, IGF2, IGFBP3, IGFBP5, IHH, ITGA11, JUNB, JUND, KAZALD1, LEF1, LGR4, LOX, LRP5, LRRC17, LTF, MEN1, MGP, MINPP1, MRC2, MSX2, MYBBP1A, MYF5, MYOC, MYOG, NOG, NPPC, NPR2, OSR2, OSTF1, PDLIM7, PENK, PHB1, PSMC2, PTH1R, PTHLH, RASSF2, RIPPLY2, RPL38, RPS15, RRAS2, RSL1D1, RSPO2, RUNX1, RUNX2, RUNX3, SATB2, SFRP1, SHH, SHOX2, SIRT7, SLC26A2, SLC34A1, SMAD3, SMO, SNAI1, SNAI2, SND1, SNRNP200, SORT1, SOST, SOX2, SOX8, SP7, SPARC, SPP1, STC1, SUCO, SUN1, SYNCRIP, TAPT1, TCIRG1, THRA, TMEM119, TNC, TNFRSF11A, TNFSF11, TP53INP2, TPM4, TRAF6, TWIST1, TWSG1, UFL1, WNT11, WNT3A, WWOX, WWTR1
Column: 41413_2022_193_MOESM1_ESM.xlsx-171_proteins-Unnamed_1
Caption: “osteoblast differentiation” (Fig. 1c). A total of 171 protein candidates were thus collected. (Table **S1**)  Table S1

Paper: PMC8885677
